Paper: PMC7926219 (part 2 of 2)
Source: Rummagene, which extracts columns of genes from supplementary tables. Genes are given as human symbols even where the study used another organism, and not in the table's order.

Column: EMBR-22-e50852-s005.xlsx-DEGs_WM902B_shTINCR_cells-Dataset_EV3B_Differentially_expressed_genes_in_shTINCR-WM902B_cells_Related_to_Figures_3_and_EV4
Caption: significantly increased in both WM902B and MMC70 cells by TINCR knockdown (Figs 3B and **EV3**)  Dataset EV3  Click here for additional data file
Genes (1072): A4GALT, AASDHPPT, ABCA6, ABCB5, ABCC3, ABCD1, ABHD14B, ABLIM1, ACACB, ACAD10, ACAN, ACE, ACSF2, ACSL5, ACTMAP, ADAM12, ADAM17, ADAM19, ADAM9, ADAMTS1, ADAMTS9, ADGRB2, ADGRF4, ADGRG1, ADGRL2, ADHFE1, ADIPOR1, ADM, ADPRH, ADSS1, ADSS2, AFF3, AGBL5, AGO2, AHR, AHSA1, AIF1L, AIM2, AKAP6, AKR1B1, ALDH1L1, ALPK2, ALX1, AMOTL2, ANGPT1, ANGPTL4, ANK3, ANKH, ANKRD1, ANKRD13C, ANKRD24, ANKRD29, ANKRD46, ANKS1A, ANPEP, ANTXR2, ANXA10, AP3B2, AP4E1, APOBEC3B, APOL1, APOLD1, APPBP2, ARHGAP12, ARHGAP23, ARHGAP6, ARHGEF39, ARHGEF9, ARID3A, ARID4A, ARID4B, ARL2, ARL6IP6, ARPC5, ARRB2, ARRDC3, ARRDC4, ASH1L, ASRGL1, ASS1, ATAD2, ATG13, ATG16L1, ATG16L2, ATP13A3, ATP1A3, ATP2B1, ATP6V0A4, ATP6V0D2, ATP6V0E2, ATXN7L3, ATXN7L3B, AVPI1, B3GALNT1, B3GNT9, BACH1, BASP1, BAZ2B, BCAS3, BDKRB1, BDKRB2, BEST1, BEX1, BGN, BIRC2, BIRC3, BLM, BMP2K, BNIP2, BNIP3L, BRME1, BST2, C11orf21, C16orf54, C16orf86, C1R, C2CD2, C2CD4C, C3, C3orf38, C5orf15, CA14, CAB39, CABLES1, CABLES2, CADPS2, CAPN14, CAPN3, CAPRIN2, CAPZA1, CASD1, CASP3, CASQ2, CAV1, CAVIN1, CAVIN3, CBFB, CBLB, CBLN2, CCDC102B, CCDC71L, CCDC80, CCDC88C, CCHCR1, CCN2, CCN5, CCNB1IP1, CCNE1, CCNE2, CCNG2, CD163L1, CD164, CD177, CD22, CD68, CDC123, CDC37L1, CDC42, CDC42EP1, CDC45, CDC50A, CDC6, CDCA7, CDCP1, CDH11, CDH19, CDH2, CDH6, CDK15, CDK18, CDK2, CDKN1B, CDKN3, CDT1, CEACAM1, CELF1, CELSR2, CEMIP, CEMIP2, CENPH, CENPU, CENPV, CEP57, CFB, CHAF1A, CHAF1B, CHMP4A, CHODL, CHORDC1, CHST15, CHST6, CIT, CITED2, CITED4, CIZ1, CLEC11A, CLEC2B, CLSPN, CLU, CMKLR1, CMPK1, CMTM7, CNIH2, COCH, COL16A1, COL1A2, COL23A1, COL24A1, COL5A2, COL6A1, COLEC10, COPG2, COPS2, CPE, CPEB2, CPLX1, CPN1, CPNE5, CPNE7, CPZ, CRABP2, CRAT, CREB3L1, CRPPA, CRTAP, CRYL1, CTSV, CXCL10, CXCL11, CYB561, CYB561D1, CYB5D1, CYFIP2, CYP1A1, CYP39A1, CYTIP, CZIB, DACH1, DAZAP2, DCAF12, DCAF12L2, DCAF6, DCAKD, DCBLD1, DCBLD2, DCHS1, DCLRE1C, DCN, DCTN5, DDB2, DDX25, DENND2A, DENND2C, DEPP1, DERA, DGKA, DGUOK, DHCR7, DHFR, DHRS1, DHX33, DICER1, DIPK1B, DLL1, DMKN, DMRTA2, DNAJA1, DNAJB4, DNAJB6, DNAJB9, DNHD1, DOCK4, DOK6, DPP8, DPY19L1, DPYD, DSE, DSEL, DSN1, DTL, DUSP2, DUT, DYSF, E2F1, E2F2, E2F8, EAF1, EBF3, ECI1, EDIL3, EFNA5, EFNB3, EFR3A, EHBP1, EHD3, EHD4, EHF, EIF2S3, EIF4E2, EIF4E3, EIF4G2, ELL2, EME1, EMILIN1, EML2, ENPP1, EP400, EPB41L4A, EPDR1, EPHA7, EPHB2, EPS8L2, ERGIC2, ERO1A, ERP44, ESF1, ETNK1, ETNK2, EVA1C, EXO1, EZH2, F2RL1, F3, FABP7, FADS1, FADS2, FAM111A, FAM111B, FAM114A1, FAM167B, FAM180B, FAM217B, FAM234A, FAM3C, FAM89B, FANCD2, FANCG, FANCI, FAT2, FAXDC2, FBLN1, FBN1, FBXO3, FBXO32, FBXO44, FCGR2A, FEN1, FERMT1, FEZ2, FHDC1, FKBP15, FLRT3, FN3K, FOXA2, FOXF1, FREM2, FST, FSTL1, FUZ, FYB1, FZD4, FZD8, GABRA2, GADD45B, GALM, GALNT1, GALNT3, GAPDHS, GAS7, GATA2, GATA3, GBP2, GBP3, GBP4, GCNT1, GDF6, GFPT2, GGT5, GHR, GK, GLDC, GLIS1, GLRX, GLT8D2, GLYR1, GNAI1, GNAZ, GNB1L, GNB4, GNG2, GPC1, GPC4, GPR143, GPR19, GPR37, GPR63, GPR68, GSKIP, GSPT2, GSTT1, GTF3C6, GULP1, GYG2, GYPC, H1-2, H2AC6, H2BC12, H2BC21, H2BC5, HAPLN1, HAPSTR1, HAS1, HAS3, HBEGF, HBP1, HCFC2, HDHD2, HEXIM1, HEY2, HHAT, HHIPL2, HIF1AN, HOMER1, HOXA1, HOXA10, HOXB3, HOXC8, HS1BP3, HS6ST3, HSD3B7, HSF4, HSP90AA1, HSPA13, HSPA1A, HSPA1B, HSPA2, HSPA6, HSPA8, HSPH1, HTRA3, HUNK, IBTK, ID4, IDH2, IFI44, IFI44L, IFIT2, IFIT3, IFITM1, IFITM10, IGDCC4, IGF2BP3, IGFBP7, IGFN1, IL15RA, IL24, IL32, IL6, IL7, ILDR2, IMPA2, IMPDH2, INSC, INSIG1, IREB2, IRF9, IRGQ, ISG20, ISYNA1, ITGA1, ITGA11, ITGA2, ITGA4, ITGA5, ITGA8, ITGB4, ITGB8, ITGBL1, ITPRID2, JAG2, JCAD, JPH1, JUP, KAZALD1, KCNAB2, KCNG1, KCNH1, KCNJ10, KCNJ15, KCNK2, KCNN2, KDELR2, KDM5B, KDM7A, KHK, KIAA0232, KIAA1671, KIF5B, KIF6, KIFAP3, KLF13, KLF5, KLHDC3, KLHL22, KLRC2, KTN1, L1CAM, LAPTM5, LATS1, LDB3, LETMD1, LGALS8, LHX1, LIFR, LIG1, LINGO1, LMCD1, LMO4, LMTK1, LNPEP, LRATD1, LRIF1, LRP11, LRP1B, LRRC20, LRRC4B, LRRCC1, LRRN4CL, LTK, LZTFL1, M1AP, MACC1, MACROD1, MAFF, MAGEA10, MAGEA12, MAGEA3, MAGEA6, MAGEC1, MAGT1, MAML3, MAMLD1, MAN1A1, MAN1A2, MAN2A1, MAP3K7, MAPK6, MAPKAPK5, MAST1, MBNL1, MCAT, MCL1, MCM2, MCM3, MCM4, MCM5, MCM6, MCM7, MDFIC, MED12, MED15, MED9, MEOX2, METTL16, MFAP4, MFSD2A, MGAM, MGAT5B, MICA, MICAL2, MIF4GD, MKI67, MLANA, MLLT6, MMP1, MMP13, MPPED2, MRAS, MRPL11, MSH6, MSI1, MT1F, MTMR2, MTMR9, MXD3, MXRA8, MYBL2, MYEF2, MYL6, MYO19, MYO9B, MYOZ2, NAA50, NAAA, NAGLU, NALF1, NAMPT, NANOS1, NAP1L3, NAT16, NAV2, NCAM1, NCAPH, NCOA4, NCOA6, NDOR1, NDRG2, NEDD4, NEMF, NEO1, NEUROG2, NFATC4, NGEF, NHSL3, NIPAL3, NPB, NPIPB3, NPTX1, NR1H3, NR3C1, NRDE2, NREP, NRG1, NRG2, NRIP1, NSL1, NT5M, NTRK1, NUDT8, OGDHL, OLFM2, OLFML2A, OLFML2B, OLR1, OR51E2, ORC1, OXTR, P2RX7, P3H2, P4HA1, P4HA2, P4HTM, PAFAH1B2, PAIP2, PAK1, PANK3, PAPPA, PAQR4, PARVG, PAXIP1, PBX1, PCBP3, PCDH10, PCDH18, PCDH9, PCLAF, PCNA, PCOLCE, PCSK1, PCSK4, PCSK9, PDE1C, PDHX, PEG10, PELI1, PER3, PGK1, PGM2L1, PHC1, PHETA2, PHF20L1, PHGDH, PHLDA3, PIDD1, PIGA, PIGL, PIK3CA, PIK3R1, PIP5K1B, PIR, PITX1, PITX2, PKIA, PKMYT1, PKN3, PKNOX2, PLA2G6, PLAAT4, PLAG1, PLAGL1, PLB1, PLCD3, PLD1, PLEKHG2, PLEKHG4B, PLGRKT, PLOD2, PLPP2, PLPPR3, PLSCR1, PLXNA2, PMEL, PMEPA1, PNMA1, PNMA2, PNRC2, PODN, POLA2, POLD1, POLD3, POLE, POLE2, PON2, POU6F1, PPARGC1A, PPIC, PPID, PPP1R11, PPP2CB, PPP2R1B, PPRC1, PRCP, PRDM7, PRDM8, PRIM1, PRIM2, PRKACA, PRODH, PRPS2, PRRX2, PRSS33, PRUNE2, PSCA, PSG4, PSMB9, PSMD12, PSTPIP2, PTCH1, PTCRA, PTGFR, PTGFRN, PTGS2, PTPRD, PTPRR, PTPRZ1, PTTG1, PTTG1IP, PYROXD2, QDPR, R3HDM2, RAB14, RAB18, RAB22A, RAB27B, RAC2, RAD51, RAD54L, RALGPS2, RAPGEF3, RASA1, RB1CC1, RBM8A, RBMS1, RBPMS2, RCAN2, RCSD1, REEP3, REEP6, RELN, RESF1, REST, RGL1, RGS12, RHOD, RHPN1, RIOK3, RIPOR2, RIT1, RNASE1, RNASE4, RNASEH2A, RNF128, RNF157, RNF175, RNFT1, RO60, ROCK1, ROCK2, RPL39L, RPS6KA2, RPS6KA3, RPS6KA6, RSAD2, RTCA, RTL5, RTN4, RUNX3, RYBP, S100A16, SACK1D, SAMD11, SAMD8, SAMD9, SAMD9L, SAMTOR, SAP25, SAP30, SBNO1, SCAF11, SCARA3, SCARF2, SCG2, SCG3, SCG5, SCMH1, SECISBP2L, SECTM1, SEL1L, SEMA3A, SEMA3C, SEMA3D, SEMA4C, SEMA5A, SEMA6B, SERINC1, SERINC2, SERINC3, SERINC5, SERPINB2, SERPINE1, SERPINH1, SESN3, SFI1, SFT2D2, SGPP1, SH2D2A, SH3BGRL3, SH3PXD2B, SHISAL1, SHMT1, SHOC2, SIPA1, SIPA1L2, SIX2, SKI, SLC12A7, SLC13A3, SLC16A3, SLC18A1, SLC1A7, SLC20A1, SLC24A1, SLC24A5, SLC25A17, SLC25A32, SLC26A4, SLC27A6, SLC2A10, SLC2A3, SLC30A1, SLC31A1, SLC35F5, SLC35G2, SLC37A4, SLC38A2, SLC43A3, SLC45A2, SLC48A1, SLC4A5, SLC4A7, SLC50A1, SLC5A4, SLC67A1, SLC6A17, SLC7A11, SLCO2A1, SLIT2, SLITRK5, SLK, SLTM, SNIP1, SNRNP27, SNRPB2, SNX13, SNX4, SOCS5, SOS1, SOX9, SPANXC, SPATS1, SPATS2L, SPINK5, SPN, SPOPL, SPPL2A, SPRY1, SPTLC3, SREBF1, SRP9, SRPRB, SRRM3, SSBP2, SSC5D, SSRP1, ST6GAL2, ST6GALNAC2, ST8SIA5, STARD8, STC2, STEAP2, STIM2, STK40, STPG1, STXBP3, SUCLG2, SV2A, SYBU, SYN3, SYT1, SZT2, TAB3, TAF1C, TBC1D1, TBC1D13, TBC1D19, TBCC, TBX15, TBX5, TBXA2R, TCAF2, TCEA2, TCF19, TDG, TENT5A, TERF2IP, TESK2, TEX19, TFR2, TGFBR2, TGFBR3, TGIF1, THEM6, THRB, TIMM8B, TINCR, TIPARP, TK1, TLCD4, TLE6, TLL1, TMCC2, TMCO1, TMCO4, TMEM100, TMEM117, TMEM119, TMEM123, TMEM14B, TMEM14C, TMEM154, TMEM156, TMEM200A, TMEM214, TMEM38A, TMEM43, TMEM59L, TMEM64, TMEM87A, TMEM87B, TMEM97, TMOD3, TMPRSS3, TMSB4X, TMTC2, TMX3, TNFAIP2, TNFRSF11B, TNFRSF1A, TNFRSF1B, TNFRSF21, TNFRSF6B, TNFRSF8, TNFSF18, TNIP1, TNRC6C, TNS2, TOM1, TONSL, TOP1MT, TOX, TP53, TP73, TPM2, TPRG1L, TRAPPC14, TRERF1, TRHDE, TRIM48, TRIM6, TRIM66, TRIML2, TRIT1, TRMT10A, TRPA1, TRPM1, TRPS1, TSC22D1, TSN, TSPAN11, TSPAN12, TSPAN18, TSPAN32, TSPAN7, TUBB3, TUBB4A, TUSC2, TWF1, TWIST2, TXNRD1, UBALD2, UBAP1L, UBASH3A, UBE2E1, UBE3A, UBN2, ULBP2, ULBP3, UNC5B, UNC5CL, UNG, USP16, USP42, UXS1, VASN, VAT1L, VCAN, VCPIP1, VEGFC, VEPH1, VGF, VGLL3, VGLL4, VPS4B, VWA5B1, WDR37, WDR76, WDR86, WIPF3, WNT5A, WSB2, XIAP, XRCC3, YES1, ZBTB18, ZBTB34, ZBTB41, ZBTB7A, ZC4H2, ZFYVE21, ZMYM2, ZNF219, ZNF24, ZNF367, ZNF384, ZNF605, ZNF678, ZNF680, ZNF689, ZNF696, ZNF804A, ZNF853, ZNF92

Column: EMBR-22-e50852-s008.xlsx-Dataset_EV6-Dataset_EV6_Significantly_enriched_mRNAs_in_TINCR_RIA-seq_Related_to_Figure_6_and_Appendix_Figures_S3_S4_S5
Caption: 198 peaks in common between WM902B and MMC70 cells, mapping to 142 genes (Dataset **EV6**)  Dataset EV6  Click here for additional data file
Genes (2038): AAAS, AAR2, AARS1, AARS2, AATF, ABCB9, ABCC10, ABCD1, ABCF1, ABHD17C, ABHD2, ABL2, ABR, ABTB2, ACADVL, ACAN, ACBD3, ACBD6, ACOT7, ACP5, ACSL3, ACSS2, ACTN1, ACTN4, ACTR3, ACY1, ADAM10, ADAM15, ADAM19, ADAMTS1, ADAR, ADCK2, ADCY1, ADCY3, ADCY6, ADCY9, ADGRE5, ADGRG1, ADGRG6, ADGRL1, ADNP, ADNP2, ADPGK, ADRM1, AEBP1, AEN, AFDN, AFF4, AFG2B, AGAP3, AGPAT1, AGPAT3, AGPS, AGRN, AHCTF1, AHCY, AHDC1, AHNAK, AHR, AKAP12, AKT1, AKT1S1, AKT2, ALDH16A1, ALDH1A3, ALG2, ALKBH5, AMBRA1, AMOTL1, AMOTL2, AMZ2, ANKH, ANKHD1, ANKHD1-EIF4EBP3, ANKRD11, ANKRD17, ANKRD30BL, ANKRD42, ANKRD52, ANKS1A, ANXA11, ANXA7, AP1B1, AP2A1, AP3D1, AP5B1, AP5Z1, APEH, APH1A, APLP2, APOBEC3C, APOE, APOLD1, APP, APRT, AQR, ARF3, ARF4, ARF5, ARF6, ARFGAP1, ARFGEF1, ARFRP1, ARHGAP1, ARHGAP32, ARHGAP35, ARHGDIA, ARHGEF18, ARHGEF2, ARHGEF25, ARID1A, ARID1B, ARID3A, ARL2, ARL6IP1, ARNT2, ARPC2, ASAP1, ASL, ASPH, ASPNAT, ASXL1, ATAD3B, ATF4, ATG101, ATG2A, ATN1, ATP11A, ATP13A1, ATP13A2, ATP1B3, ATP2A2, ATP2B4, ATP5F1A, ATP5F1B, ATP5F1D, ATP5IF1, ATP5MC3, ATP6AP1, ATP6V0B, ATP6V0C, ATP6V1C1, ATP6V1F, ATP8B2, ATP9A, ATXN1, ATXN10, ATXN2L, ATXN7L3, AUP1, AURKAIP1, AURKB, AUTS2, AZIN1, B3GNT7, B4GALT2, B4GALT5, B4GAT1, BAALC, BACE2, BAD, BAG3, BAG6, BAHCC1, BAIAP2, BAMBI, BAP1, BAX, BAZ2A, BBC3, BCAR1, BCL10, BCL9, BCL9L, BEST1, BET1L, BHLHE40, BHLHE41, BICD1, BICD2, BIN3, BMI1, BNIP2, BOP1, BRAP, BRD2, BRD4, BRF1, BRPF3, BSG, BST2, BTBD1, BTBD2, BTG1, BUB1B, C11orf24, C11orf68, C11orf96, C19orf25, C1QBP, C1orf122, CACTIN, CALD1, CALM1, CALM3, CALR, CAMK2D, CAMTA2, CAND1, CANX, CAPN1, CAPN15, CAPN2, CAPN5, CAPNS1, CAPRIN1, CARHSP1, CAVIN1, CAVIN3, CBFA2T2, CBL, CBR1, CBS, CBX4, CBX6, CC2D1A, CCDC157, CCDC50, CCDC71, CCDC85B, CCDC86, CCDC9, CCDC97, CCN1, CCN2, CCND1, CCNI, CCNL1, CCNL2, CD151, CD22, CD276, CD320, CD44, CD63, CD68, CD70, CD74, CD81, CD82, CDC25B, CDC37, CDC42BPB, CDC42EP3, CDC42EP4, CDC42SE1, CDC50A, CDC6, CDCA4, CDCA5, CDIPT, CDK12, CDK13, CDK16, CDK2, CDK4, CDK5R1, CDKN1B, CDKN2A, CDKN2D, CDV3, CEBPB, CEBPD, CEMIP, CENPB, CENPO, CEP170B, CEP350, CERT1, CFAP298, CFAP298-TCP10L, CFL1, CGGBP1, CHAC1, CHAF1A, CHAMP1, CHD3, CHD4, CHERP, CHKB, CHMP1A, CHMP4B, CHMP7, CHPF, CHPF2, CHPT1, CHST11, CHST14, CHST2, CHST6, CHSY1, CHTF18, CIAO1, CIAO2B, CIB1, CIC, CIITA, CISD3, CIT, CITED1, CITED2, CIZ1, CKAP4, CKAP5, CLASP2, CLASRP, CLCN6, CLCN7, CLEC2D, CLIC4, CLIP1, CLIP2, CLN6, CLNS1A, CLPB, CLPTM1, CLSTN1, CLTA, CLTB, CLTC, CLUH, CMAS, CMTM7, CNN2, CNN3, CNOT11, CNOT12, CNOT3, CNP, CNPPD1, CNPY2, CNPY3, COL18A1, COL1A2, COL22A1, COL27A1, COL4A1, COL4A2, COL5A2, COL6A2, COL9A3, COLGALT1, COMT, CORO1B, CORO7, CPD, CPEB4, CPNE1, CPNE3, CPOX, CPSF1, CPSF6, CPSF7, CPTP, CPXM2, CREB3L2, CREBBP, CREBZF, CRELD2, CRIP2, CRK, CRKL, CRTAP, CSF1, CSK, CSNK1A1, CSNK1D, CSNK1E, CSNK2A3, CSPG4, CST3, CTBP1, CTDNEP1, CTDSP1, CTDSP2, CTHRC1, CTNND1, CTSA, CTSB, CTSD, CTSL, CTSZ, CTTN, CTTNBP2NL, CUX1, CXXC5, CYB5B, CYB5R3, CYBA, CYC1, CYFIP1, CYGB, CYP27A1, CYREN, CYTH2, CYTH3, DAAM2, DAG1, DAPK3, DAZAP1, DAZAP2, DBI, DBN1, DBNL, DCAF13, DCBLD2, DCUN1D5, DDB2, DDIT3, DDIT4, DDR1, DDX11, DDX17, DDX42, DDX46, DDX54, DELE1, DENND2B, DGAT1, DHCR7, DHRS11, DHRS3, DHX30, DHX34, DHX37, DIAPH1, DIDO1, DKK3, DLC1, DLG5, DLGAP4, DLX2, DNAAF2, DNAJB1, DNAJB11, DNAJB2, DNAJC11, DNAJC14, DNAJC5, DNM2, DNMT1, DOT1L, DPH1, DPP7, DPP9, DPYSL3, DR1, DRAP1, DSE, DUS1L, DUS3L, DUSP10, DUSP4, DUSP6, DUSP7, DUT, DVL1, DVL2, DVL3, DYNC1H1, DYNC2I2, DYNLL2, DYRK1A, DYRK2, E2F1, E2F2, E4F1, EBNA1BP2, ECE1, ECH1, ECM1, EDARADD, EDEM1, EDEM2, EEF1D, EEF2K, EEIG1, EFCAB14, EFHD2, EGLN1, EGLN2, EGR1, EGR3, EHBP1L1, EHD1, EHD3, EHD4, EI24, EID1, EIF2AK1, EIF2S3B, EIF3A, EIF3B, EIF4A3, EIF4G1, EIF4G2, EIF4G3, EIF5A, EIF5AL1, ELL, ELP5, EMC6, EML3, EMP3, ENAH, ENC1, ENDOD1, ENSA, ENTREP3, EP300, EP400, EPAS1, EPDR1, EPHA2, EPHB4, EPN1, EPS8, ERAP1, ERBB3, ERC1, ERCC1, ERF, ERGIC1, ERLEC1, ERMP1, ERO1A, ERO1B, ERRFI1, ESYT1, ETF1, ETFB, ETS1, ETV1, ETV4, EWSR1, EXOC8, EXOSC4, EXOSC6, EXT2, EXTL1, EXTL3, F2R, FAAP20, FADS2, FADS3, FAF1, FAM120A, FAM168B, FAM20C, FAM222B, FAM234A, FAM43A, FAM53B, FAM53C, FAM89A, FAM91A1, FARSA, FASN, FASTK, FASTKD4, FAT1, FBRSL1, FBXL12, FBXL18, FBXL6, FBXO5, FBXO7, FCHSD1, FCRLA, FEM1A, FEM1B, FEM1C, FHIP1B, FHIP2B, FJX1, FKBP10, FKBP8, FKBP9, FLNA, FLYWCH1, FMC1-LUC7L2, FMN1, FMNL3, FOS, FOSL1, FOXD1, FOXD3, FOXK1, FOXK2, FOXRED2, FRMD4A, FRMD5, FRMD6, FRMD8, FRS2, FSCN1, FUBP1, FURIN, FUS, FZD1, FZD4, FZD7, FZR1, G6PC3, G6PD, GAB2, GADD45A, GADD45GIP1, GALE, GALNT2, GANAB, GAS2L1, GAS7, GATAD2A, GATD1, GATD3, GBF1, GCDH, GCN1, GDF11, GDF15, GDNF, GGT7, GHDC, GIGYF1, GIPC1, GIT1, GJC1, GLG1, GLI3, GLMP, GLS, GLUD1, GLUD2, GLYR1, GM2A, GMPPB, GNAI2, GNAS, GNB2, GNPTG, GNS, GOLGA3, GOLGA8A, GOLPH3, GON4L, GORASP2, GPAA1, GPATCH8, GPC6, GPM6B, GPR143, GPR37, GPRC5A, GPS1, GPX4, GRAMD4, GRB10, GRB2, GREB1, GRINA, GRK2, GRN, GRSF1, GRWD1, GSE1, GSK3A, GSK3B, GSN, GSPT1, GSS, GTF3C1, GTPBP2, GTPBP3, GUCD1, GUK1, GUSB, GYPC, GYS1, H1-0, H1-10, H2AX, H3-5, H6PD, HACL2, HAGHL, HAPSTR1, HCFC1, HCFC1R1, HDAC2, HDAC5, HDAC7, HDGFL2, HECTD1, HEG1, HELZ2, HES1, HEXA, HEXB, HEXIM1, HEY1, HGS, HIF1A, HIPK2, HIPK3, HJURP, HK1, HKDC1, HLA-A, HLA-C, HLA-DRB1, HLA-DRB5, HM13, HMCN1, HMG20B, HMGA1, HMGA2, HMGXB3, HNRNPA0, HNRNPA2B1, HNRNPAB, HNRNPD, HNRNPH1, HNRNPL, HNRNPLL, HNRNPM, HNRNPU, HNRNPUL1, HNRNPUL2, HOXB3, HSF1, HSF4, HSPA1A, HSPA5, HSPB1, HSPG2, HSPH1, HUWE1, HYAL2, HYI, HYOU1, IARS2, ICAM1, IER2, IER3, IER5, IER5L, IFI6, IFITM2, IFRD2, IGF1R, IGF2R, IGFBP2, IGSF3, IGSF8, IL6R, ILF3, ILRUN, IMP3, IMPDH1, INCENP, INF2, INPP5F, INPPL1, INSIG1, INTS1, INTS11, INTS14, INTS6, INTS8, IRAK1, IRF2BP1, IRF2BP2, IRF2BPL, IRF4, IRS1, IRS2, ISYNA1, ITGA3, ITGA5, ITGA6, ITGAV, ITGB3, ITGB8, ITIH5, ITM2B, ITM2C, ITPK1, ITPKB, ITPR3, ITPRID2, ITPRIPL2, IVNS1ABP, JADE2, JMJD4, JMJD8, JPH1, JUN, JUNB, JUND, KANK1, KCNG1, KCNMA1, KCNN4, KCTD1, KCTD15, KCTD17, KDELR1, KDM6B, KHDRBS1, KHNYN, KHSRP, KIAA1755, KIF13B, KIF3C, KIF5B, KIFC2, KIFC3, KIRREL1, KLC1, KLC2, KLF10, KLF16, KLF9, KLHL17, KLHL21, KLHL22, KLHL36, KMT2B, KMT2D, L1CAM, L3HYPDH, LAMA1, LAMA4, LAMA5, LAMB2, LAMC1, LAPTM4A, LAPTM4B, LARGE1, LARP1, LAS1L, LASP1, LDLR, LDLRAD2, LDLRAD3, LEMD3, LENG8, LGALS3, LGALS3BP, LHFPL2, LIF, LIMD1, LIMD2, LIMK1, LIMK2, LMAN2, LMF2, LMNA, LMNB1, LMNB2, LMO4, LONP1, LONRF1, LOX, LOXL3, LPCAT1, LPCAT2, LRATD2, LRCH3, LRCH4, LRFN4, LRP1, LRP10, LRP11, LRP8, LRPAP1, LRPPRC, LRRC14, LRRC47, LRRC4B, LRRC58, LRRC59, LRRFIP2, LSM14A, LSS, LTBP3, LTBR, LUC7L2, LYPLA2, LZTS1, LZTS2, MACF1, MAD1L1, MAEA, MAF1, MAFF, MAFK, MAG, MAGEA6, MAGED1, MAGI1, MALSU1, MAML1, MAML2, MAN1C1, MAN2C1, MAP1B, MAP1LC3B2, MAP1S, MAP2K2, MAP2K3, MAP2K7, MAP3K1, MAP3K11, MAP3K12, MAP3K9, MAP4, MAP4K3, MAP7D1, MAPK12, MAPK1IP1L, MAPK8IP3, MAPKBP1, MARCKS, MARCKSL1, MARK2, MARK3, MARS2, MARVELD1, MAST2, MAU2, MAVS, MAX, MAZ, MBD1, MBD3, MBD6, MBOAT7, MBP, MC1R, MCAM, MCL1, MCM3, MCM5, MCM7, MCRIP1, MCRIP2, MCUR1, MDGA2, MDK, MDM2, MECP2, MED15, MED22, MED25, MEF2D, MEGF8, MELTF, MEN1, MEPCE, METAP2, METRN, METTL9, MEX3C, MEX3D, MFGE8, MFN2, MFSD11, MFSD12, MGAT1, MGAT2, MGAT4B, MGAT5, MGRN1, MIB2, MICAL1, MICAL3, MICALL1, MICALL2, MICOS10-NBL1, MID1IP1, MIDEAS, MIDN, MIEF1, MIER2, MIMS1, MINDY2, MINK1, MKI67, MKNK2, MKRN1, MLEC, MLF2, MLLT1, MLLT6, MLXIP, MMP14, MMP15, MMP17, MMP24, MMP24OS, MMS19, MNT, MOCOS, MOGS, MON2, MOXD1, MPDU1, MPG, MPRIP, MRC2, MRNIP, MROH1, MROH8, MRPL17, MRPL20, MRPL4, MRPL41, MRPS18B, MRPS30, MRPS34, MRPS5, MRTFA, MSC, MSH6, MSI2, MTA2, MTCH1, MTCL2, MTDH, MTPN, MTSS2, MTX2, MUS81, MVP, MYADM, MYBBP1A, MYBL2, MYC, MYD88, MYDGF, MYEOV, MYH9, MYLIP, MYO10, MYO18A, MYO1C, MYO9B, MZT2A, MZT2B, NAA50, NAB2, NACA2, NACC1, NAGLU, NANOS1, NAP1L4, NAPA, NAPRT, NAT14, NAV1, NAV2, NBL1, NCAM1, NCBP2AS2, NCK2, NCKAP1, NCKAP5L, NCLN, NCOA6, NCOR2, NCSTN, NDEL1, NDFIP1, NDRG1, NDST1, NDUFA11, NDUFAF3, NDUFB2, NDUFS4, NDUFS7, NECAB3, NECTIN2, NEDD4L, NES, NF2, NFAT5, NFATC2, NFATC2IP, NFE2L1, NFE2L2, NFIC, NFIX, NGFR, NGRN, NIBAN2, NIPA1, NIPA2, NKTR, NLK, NME4, NOC2L, NOC4L, NOCT, NOL6, NOL7, NOL9, NOP16, NOP9, NOTCH2, NPAS2, NPDC1, NPTXR, NR1H2, NR2F6, NR3C1, NR4A1, NRBP2, NRG3, NRGN, NRP2, NSD3, NSMF, NSUN2, NT5DC3, NUCB1, NUDT19, NUDT22, NUDT3, NUMA1, NUP153, NUP214, NUP50, NUP62, NUP98, NXF1, OAF, OAZ1, OBSL1, OGDH, OGFR, OGT, OLFML3, OPN3, ORAI1, OS9, OSBPL3, OSGIN1, OSTM1, OTUB1, OTUD5, OVCA2, P2RX7, P2RY11, P3H1, P3H2, P3H3, P3H4, P4HA2, P4HB, PA2G4, PABPC1L, PABPC3, PABPC4, PABPN1, PACSIN2, PACSIN3, PAF1, PAGR1, PAK4, PALLD, PAQR4, PAQR8, PARP1, PARP10, PAX3, PCBP1, PCBP4, PCDH1, PCDH7, PCDHGA1, PCDHGA10, PCDHGA11, PCDHGA12, PCDHGA2, PCDHGA3, PCDHGA4, PCDHGA5, PCDHGA6, PCDHGA7, PCDHGA8, PCDHGA9, PCDHGB1, PCDHGB2, PCDHGB3, PCDHGB4, PCDHGB5, PCDHGB6, PCDHGB7, PCDHGC3, PCDHGC4, PCDHGC5, PCGF2, PCK2, PCNA, PCNP, PCNX3, PDCD6IP, PDE10A, PDE3B, PDGFA, PDIA4, PDLIM4, PDLIM7, PDP1, PDS5A, PDXK, PEA15, PEDS1, PELP1, PES1, PFAS, PFKFB3, PFKFB4, PFKL, PFKP, PGAP6, PGF, PGGHG, PGS1, PHB1, PHB2, PHC2, PHETA2, PHF13, PHF19, PHGDH, PHLDA1, PHLDA2, PHLDA3, PHLDB1, PHLPP1, PHRF1, PIDD1, PIEZO1, PIEZO2, PIGT, PIGY, PIK3R2, PILRB, PIM3, PINK1, PIP5K1C, PITPNM2, PKD1, PKM, PKMYT1, PLAT, PLBD2, PLCG1, PLD3, PLEC, PLEKHA4, PLEKHG3, PLEKHH3, PLEKHM2, PLK2, PLOD1, PLOD3, PLPP2, PLTP, PLXNA2, PLXNA3, PLXNB2, PLXNB3, PLXND1, PM20D2, PMEPA1, PML, PMP22, PNO1, PNPLA2, PNPLA6, PNRC1, PODXL2, POFUT1, POGZ, POLDIP2, POLG, POLR1G, POLR2A, POLR2E, POLR2F, POLR3H, POM121, POM121C, POMGNT1, POR, POU3F2, PPAN, PPAN-P2RY11, PPARGC1B, PPIB, PPIF, PPM1F, PPME1, PPP1R10, PPP1R15A, PPP1R15B, PPP1R16A, PPP1R18, PPP1R37, PPP1R9B, PPP2CA, PPP2R1A, PPP2R5A, PPP4C, PPP4R3A, PPP6R1, PPRC1, PRAF2, PRCC, PRDX2, PREX1, PRICKLE2, PRKCSH, PRKD2, PRMT2IP, PRNP, PROSER1, PRPF19, PRPF8, PRR12, PRR7, PRRC2A, PRRC2B, PRRC2C, PRSS23, PRSS33, PRXL2B, PSAP, PSENEN, PSMA7, PSME3, PSMG3, PTBP1, PTCHD4, PTDSS2, PTGES2, PTGES3, PTGFRN, PTMS, PTPN1, PTPN11, PTPN13, PTPN14, PTPN23, PTPRF, PTPRG, PTPRM, PTPRS, PTPRZ1, PTTG1IP, PUF60, PUSL1, PVR, PWWP2A, PXDC1, PXN, PYCR1, PYCR2, PYGB, PYROXD2, PYURF, QKI, QPCT, QPCTL, QPRT, QSOX1, R3HDM2, RAB11B, RAB11FIP3, RAB1B, RAB24, RAB2A, RAB4B, RAB5IF, RAB6A, RAB7A, RAD23A, RAD23B, RAD51, RAD54L, RAD54L2, RAF1, RAI1, RANGAP1, RAP2B, RAPGEF1, RARA, RASA1, RASA3, RASAL2, RASSF3, RAVER1, RBBP6, RBFOX2, RBM12, RBM12B, RBM14, RBM14-RBM4, RBM39, RBM4, RBM42, RCC2, RCN1, RECQL4, RELL2, RELT, RENBP, REPIN1, RERE, RETREG2, REV1, REV3L, REX1BD, REXO1, RFK, RGS12, RHBDF1, RHBDF2, RHOB, RHOT2, RIC8A, RIN1, RIPK4, RLIM, RNF10, RNF167, RNF187, RNF213, RNF216, RNF26, RNF31, RNF44, RNH1, RNPEP, RNPS1, ROBO1, ROCK1, ROCK2, RPEL1, RPN1, RPN2, RPP25, RPRD1B, RPSA2, RPTOR, RPUSD3, RRAGD, RRAS, RRBP1, RREB1, RRP1B, RRP7A, RSBN1L, RTEL1, RTL8C, RTN3, RTN4, RUNX1, RUSC2, RUSF1, RUVBL1, RXYLT1, S100A11, SACK1D, SACK1H, SAE1, SAFB, SALL1, SAMD1, SAMD11, SAMD4A, SAMD4B, SAP130, SAP30L, SARAF, SART1, SASH1, SATB2, SBF1, SBNO2, SCAF1, SCAMP3, SCAMP4, SCAND1, SCARB1, SCARB2, SCARF2, SCCPDH, SCD, SCRIB, SCRN1, SCYL1, SDC3, SDC4, SDCBP, SDF2L1, SDF4, SDHA, SDHB, SDR39U1, SEC24A, SEC24D, SEC31A, SEC61A1, SELENOF, SELENON, SEMA4F, SEMA5A, SEMA6A, SEMA6B, SENP3, SENP6, SEPHS2, SEPTIN9, SERF2, SERINC5, SERP1, SERPINE2, SERPINH1, SERTAD2, SESN2, SETD1A, SETD1B, SETD5, SETD6, SEZ6L2, SF1, SF3A1, SF3A2, SFPQ, SFRP1, SGSH, SGTA, SH2B3, SH3BGRL3, SH3BP4, SH3BP5L, SH3GL1, SH3GLB1, SH3KBP1, SH3PXD2A, SH3PXD2B, SHANK3, SHARPIN, SHC1, SHC4, SHISA5, SHMT1, SHMT2, SHROOM1, SHROOM2, SHROOM4, SIGMAR1, SIN3B, SIPA1, SIRPA, SKI, SKIC2, SLC12A2, SLC12A9, SLC16A1, SLC16A6, SLC17A9, SLC19A1, SLC1A4, SLC1A5, SLC20A1, SLC22A17, SLC23A2, SLC25A1, SLC25A22, SLC25A29, SLC25A32, SLC25A36, SLC25A39, SLC26A2, SLC27A1, SLC2A1, SLC2A10, SLC2A3, SLC2A4RG, SLC30A1, SLC33A1, SLC33A2, SLC35A4, SLC35B2, SLC35E2B, SLC35E3, SLC35F6, SLC35H1, SLC38A10, SLC39A1, SLC39A13, SLC39A3, SLC39A4, SLC39A6, SLC39A7, SLC3A2, SLC43A3, SLC44A2, SLC4A2, SLC52A2, SLC5A2, SLC67A1, SLC6A8, SLC75A1, SLC7A1, SLC7A5, SLC7A8, SLC9A1, SLC9A8, SMAD3, SMAD5, SMAP2, SMARCA4, SMARCC1, SMARCC2, SMARCD1, SMG1, SMG5, SMPD1, SMPD4, SMTN, SNAI2, SNAP47, SNRNP200, SNRNP70, SNRPA, SNRPB, SNTB1, SNTB2, SNX18, SNX19, SNX21, SNX3, SNX33, SOCS7, SOD3, SON, SORBS3, SORCS1, SOWAHC, SOX10, SOX13, SP1, SPAG9, SPEN, SPHK1, SPIRE1, SPNS1, SPON2, SPPL2B, SPRED1, SPRED2, SPRY4, SPSB1, SPSB2, SPTAN1, SPTSSA, SQLE, SQSTM1, SRC, SRCAP, SREBF1, SREBF2, SREK1, SRF, SRGAP1, SRM, SRPRA, SRPX, SRRM1, SRRM2, SRSF1, SRSF11, SRSF2, SRSF5, SRSF6, SRSF8, SS18L1, SSH1, SSU72, ST3GAL2, ST3GAL6, ST6GAL1, STARD7, STAT2, STAT6, STAU1, STEAP3, STIM1, STK10, STK11, STK32B, STK35, STK40, STMN3, STOML2, STRAP, STT3A, STT3B, STX16, SUN2, SUPT5H, SUPT6H, SURF4, SV2A, SVIL, SYDE1, SYMPK, SYNM, SZRD1, SZT2, TACC1, TAF6L, TAMALIN, TANC1, TAOK2, TAPBP, TATDN2, TAX1BP3, TBC1D14, TBC1D16, TBC1D24, TBC1D4, TBCD, TBL2, TBX2, TBX3, TCERG1, TCF20, TCF25, TCIRG1, TCOF1, TEAD1, TEDC1, TEKTIP1, TELO2, TFAP2A, TFAP2C, TFRC, TGFB1, TGOLN2, THAP3, THAP7, THBS1, THBS2, THEM6, THOC3, THOP1, THRAP3, TIAL1, TICAM1, TIGD6, TIMM13, TIMM50, TIMMDC1, TIMP1, TIMP2, TIMP3, TINCR, TJP1, TLE1, TLE3, TLN1, TLNRD1, TM9SF4, TMBIM1, TMCC2, TMCO1, TMED2, TMED3, TMED4, TMED5, TMED7, TMED7-TICAM2, TMED9, TMEM109, TMEM123, TMEM127, TMEM160, TMEM161A, TMEM179B, TMEM184A, TMEM184B, TMEM185B, TMEM198, TMEM201, TMEM214, TMEM223, TMEM229B, TMEM245, TMEM259, TMEM41B, TMEM43, TMEM64, TMPO, TMTC2, TMUB1, TMX2, TMX4, TNC, TNFRSF10B, TNFRSF12A, TNFRSF14, TNFRSF21, TNFRSF6B, TNFSF9, TNK2, TNRC18, TNS2, TNS3, TOB2, TOM1, TOM1L2, TOMM40, TONSL, TOP1, TP53I13, TP53INP2, TP53RK, TPCN1, TPCN2, TPM1, TPP1, TPR, TPTEP2-CSNK1E, TPX2, TRABD, TRAF3IP2, TRAF4, TRAK2, TRAM1, TRAM2, TRAPPC12, TRIB1, TRIB2, TRIB3, TRIM11, TRIM25, TRIM27, TRIM28, TRIM33, TRIM38, TRIM41, TRIM44, TRIM56, TRIM8, TRIM9, TRIOBP, TRIP6, TRIR, TRMT2A, TRNP1, TRPC4AP, TRPV2, TSC22D2, TSC22D4, TSKU, TSPAN14, TSPAN3, TSPAN4, TSPO, TSPYL1, TTLL12, TTYH3, TUBA1B, TUBA1C, TUBB2A, TUBB3, TUBB4B, TUBB6, TUBGCP6, TULP4, TUSC1, TUSC3, TWF2, TXLNA, TXN2, TXNDC5, TXNL4A, TYMS, U2AF2, UAP1L1, UBA1, UBA52, UBAP1, UBAP2L, UBASH3B, UBC, UBE2C, UBE2D2, UBE2H, UBE2J1, UBE2J2, UBE2R2, UBE3A, UBE3C, UBL3, UBL4A, UBQLN1, UBR3, UBR4, UCKL1, UCN2, UHMK1, UPF1, UPP1, UQCRC1, UQCRHL, URB1, UROD, USP22, USP48, USP5, USP54, UTP18, UVRAG, VAC14, VAPA, VARS1, VASP, VAT1, VEGFA, VGF, VIM, VKORC1, VPS18, VPS51, VSIG10, VWA1, WASL, WBP2, WDR20, WDR26, WDR6, WDR81, WDR91, WDTC1, WIPF1, WIZ, WNK1, WNK4, WRNIP1, WWTR1, XBP1, XPO6, XPOT, YAP1, YDJC, YIF1A, YIPF3, YKT6, YLPM1, YTHDF1, YTHDF3, YWHAG, YWHAH, YWHAZ, YY1, ZBTB10, ZBTB2, ZBTB4, ZBTB40, ZBTB7A, ZC3H13, ZC3H3, ZC3H4, ZC3H7B, ZCCHC24, ZDHHC24, ZDHHC5, ZDHHC8, ZFAND3, ZFAND5, ZFP36, ZFP36L1, ZFP36L2, ZFP91, ZFPM1, ZFR, ZGPAT, ZHX3, ZKSCAN1, ZMAT3, ZMIZ1, ZMIZ2, ZMYND8, ZNF217, ZNF276, ZNF316, ZNF354C, ZNF358, ZNF428, ZNF512B, ZNF513, ZNF516, ZNF598, ZNF628, ZNF668, ZNF672, ZNF696, ZNF697, ZNF706, ZNF746, ZNF768, ZNF777, ZNF800, ZNF865, ZNRF2, ZSWIM1, ZSWIM8, ZXDC, ZYX

Column: EMBR-22-e50852-s008.xlsx-Dataset_EV6-Unnamed_6
Caption: 198 peaks in common between WM902B and MMC70 cells, mapping to 142 genes (Dataset **EV6**)  Dataset EV6  Click here for additional data file
Genes (272): ACAN, ACSL3, ACTB, ACTG1, ADGRG5, ADSS2, AEN, AFG1L, AGPAT2, AKAP8L, AKIRIN1, ALDH6A1, ALKBH4, AMOTL1, APP, ARB2A, ARHGEF2, ARK2C, ASXL1, ATF4, B3GAT1, BAALC, BCAM, BPNT2, BSG, C11orf58, C1QBP, CACTIN, CALM3, CARS1, CASP14, CASR, CCER1, CCND1, CD276, CD44, CD63, CD70, CD74, CDC27, CEMIP, CHAC1, CISD3, COL18A1, COL1A1, COL6A2, COL9A3, CSK, CTSA, CYBA, DIAPH1, DIAPH3, DLGAP1, DNAH14, DNAJB2, DNMBP, DSE, DVL2, DVL3, EDARADD, EEF1A2, EEF2, EGFR, EIF2S3B, EIF3A, EIF5, EIF5AL1, ELMO3, ENAH, ENO1, FBXL18, FHIP1B, FIGN, FKBP8, FLG, FN1, FOXK1, GABRP, GAPDH, GDF15, GJA5, GLI3, GLYR1, GNA11, GNAS, GSTP1, H2AC11, H2AC13, H2AC21, H2BC12, H3-3B, H4C12, HBB, HES1, HIVEP3, HMGA1, HMGB3, HMGCLL1, HNRNPAB, HOXA4, HSPA5, HSPA8, IER2, IER3, INVS, IQSEC1, IRF2BPL, ITIH5, ITPRIPL2, KCNK3, KIF3C, KPNA1, KPRP, L3MBTL2, LAMC1, LGALS9, LIMD1, LINGO1, LMNA, LRFN5, LRP1, LSM14B, LTBP3, MAFK, MAG, MAP1B, MARCKSL1, MBOAT2, MCAM, MCM2, MDM2, METTL9, MEX3B, MFSD12, MGAT1, MIA, MIEN1, MIF, MMP2, MMP24, MROH6, MSC, MTCL2, MTF1, MUC2, MUC6, MVB12B, MVP, MYBBP1A, MYOM3, MYPN, MYRF, NAA60, NDRG1, NFATC2, NGFR, NOL9, NOTCH1, NSD2, NUMA1, NUMB, OSBPL11, OSR2, OTULIN, P3H2, P3H3, PABPC1, PAG1, PANK3, PCGF2, PCGF3, PCGF6, PCNP, PDE3B, PES1, PGK1, PGLYRP1, PHF19, PHLDA1, PKM, PLOD3, PLXNA2, PLXNB3, PPAN, PPP2R1A, PRELID1, PRUNE2, QPRT, RAB17, RAB29, RAB6B, RACK1, RBBP6, RBM33, REPIN1, RFFL, RNASET2, RNF2, RPL11, RPL13, RPL8, RPLP1, RPLP2, RPS20, RPSA2, RRP7A, RYR1, S100A6, SAPCD2, SARM1, SATB1, SCAMP2, SDC4, SDF2, SDHA, SERPINA3, SERPINE2, SF3A2, SHMT2, SLC1A5, SLC37A2, SLC3A2, SLC67A1, SMARCB1, SMG1, SNX10, SON, SPRY4, SYNE3, SYP, TET1, TFAP4, THBS2, TIGD6, TIMP3, TINCR, TKT, TMEM120A, TMEM151B, TMEM184B, TMEM92, TNFRSF10B, TNRC18, TP53INP2, TPT1, TPX2, TRMT44, TSHZ1, TTC32, TXNRD1, UBC, UQCRHL, VARS1, VGF, VIM, VWA5A, YBX3, YIPF6, YTHDF1, ZBTB10, ZBTB20, ZBTB44, ZBTB47, ZC3H3, ZDHHC12, ZFR, ZHX3, ZNF200, ZNF557, ZNF579, ZNF652, ZNF672

Column: EMBR-22-e50852-s008.xlsx-Dataset_EV6-Unnamed_12
Caption: 198 peaks in common between WM902B and MMC70 cells, mapping to 142 genes (Dataset **EV6**)  Dataset EV6  Click here for additional data file
Genes (130): ACAN, ACSL3, AEN, AMOTL1, APP, ARHGEF2, ASXL1, ATF4, BAALC, BSG, C1QBP, CACTIN, CALM3, CCND1, CD276, CD44, CD63, CD70, CD74, CEMIP, CHAC1, CISD3, COL18A1, COL6A2, COL9A3, CSK, CTSA, CYBA, DIAPH1, DNAJB2, DSE, DVL2, DVL3, EDARADD, EIF2S3B, EIF3A, EIF5AL1, ENAH, FBXL18, FHIP1B, FKBP8, FOXK1, GDF15, GLI3, GLYR1, GNAS, HES1, HMGA1, HNRNPAB, HSPA5, IER2, IER3, IRF2BPL, ITIH5, ITPRIPL2, KIF3C, LAMC1, LIMD1, LMNA, LRP1, LTBP3, MAFK, MAG, MAP1B, MARCKSL1, MCAM, MDM2, METTL9, MFSD12, MGAT1, MMP24, MSC, MTCL2, MVP, MYBBP1A, NDRG1, NFATC2, NGFR, NOL9, NUMA1, P3H2, P3H3, PCGF2, PCNP, PDE3B, PES1, PHF19, PHLDA1, PKM, PLOD3, PLXNA2, PLXNB3, PPAN, PPP2R1A, QPRT, RBBP6, REPIN1, RPSA2, RRP7A, SDC4, SDHA, SERPINE2, SF3A2, SHMT2, SLC1A5, SLC3A2, SLC67A1, SMG1, SON, SPRY4, THBS2, TIGD6, TIMP3, TINCR, TMEM184B, TNFRSF10B, TNRC18, TP53INP2, TPX2, UBC, UQCRHL, VARS1, VGF, VIM, YTHDF1, ZBTB10, ZC3H3, ZFR, ZHX3, ZNF672

Column: EMBR-22-e50852-s009.xlsx-Dataset_EV7-Dataset_EV7_mRNAs_enriched_in_TINCR_RIAseq_and_differentially_regulated_in_shTINCR-WM902B_cells_Related_To_Figures_5_6_and_Appendix_Figure_S3_S4_S5
Caption: and 46% (n = 45) of the differentially translated mRNAs (Appendix Fig S5B, Dataset **EV7**)  Dataset EV7  Click here for additional data file
Genes (196): ABCD1, ACAN, ADAM19, ADAMTS1, AGAP3, AHR, AMOTL2, ANKH, ANKS1A, APOLD1, ARID3A, ARL2, ATF4, ATXN7L3, BEST1, BNIP2, BST2, CCN2, CD22, CD68, CDC50A, CDC6, CDK2, CDKN1B, CDKN2A, CEP170B, CHAC1, CHAF1A, CHST6, CIT, CITED2, CIZ1, CMTM7, COL1A2, COL5A2, CRTAP, DAZAP2, DCBLD2, DDB2, DHCR7, DHRS3, DSE, DUT, E2F1, E2F2, EHD3, EHD4, EIF4G2, EP400, EPAS1, EPDR1, ETV4, FADS2, FADS3, FRMD4A, FZD4, G6PC3, GAS7, GDF11, GLYR1, GPR143, GPR37, GYPC, H2BC12, HAPSTR1, HEXIM1, HLA-DRB5, HNRNPD, HOXB3, HSF4, HSPA1A, HSPH1, IARS2, IER2, INSIG1, IRAK1, ISYNA1, ITGA5, ITGB8, ITPRID2, IVNS1ABP, JPH1, KCNG1, KIF5B, KLHL22, L1CAM, LMO4, LRP11, LRRC4B, MAFF, MAG, MAGEA6, MCL1, MCM3, MCM5, MCM7, MDK, MED15, METRN, MIDEAS, MIDN, MKI67, MKNK2, MLLT6, MMP15, MMP17, MSH6, MYBL2, MYO9B, NAA50, NAGLU, NANOS1, NAV2, NCAM1, NCOA6, NES, NPTXR, NR3C1, OTUB1, P2RX7, P4HA2, PAQR4, PCNA, PHETA2, PHGDH, PHLDA3, PKMYT1, PLXNA2, PMEPA1, PPRC1, PRSS33, PTGFRN, PTMS, PTPRZ1, PTTG1IP, PYROXD2, R3HDM2, RAD51, RAD54L, RASA1, RGS12, ROCK1, ROCK2, RTN4, SACK1D, SAMD11, SCAF1, SCAND1, SCARF2, SDC3, SEMA5A, SEMA6B, SEPTIN9, SERINC5, SERPINH1, SH3BGRL3, SH3PXD2B, SHMT1, SIPA1, SKI, SLC20A1, SLC25A32, SLC25A39, SLC2A10, SLC2A3, SLC30A1, SLC43A3, SLC67A1, SLC7A5, SOX13, SPNS1, SREBF1, ST6GAL1, STK40, SV2A, SZT2, TBX2, TMCC2, TMCO1, TMEM123, TMEM214, TMEM43, TMEM64, TMTC2, TNFRSF21, TNFRSF6B, TOM1, TONSL, TTYH3, TUBB3, UBE3A, VAT1, VGF, VIM, ZBTB7A, ZNF696
